Gene lists read by software from the paper's tables and supplementary files (Rummagene). Names were converted to human gene symbols, whatever the organism studied; row order is not kept.

Genes (6): CSMD1, GRIA3, NRXN1, PTPN11, SCN1A, ULK4
Column: v1.xml-Table_2-Unnamed_1

Paper: PMC5995667
